Paper: PMC4512856
Gene lists read by software from the paper's tables and supplementary files (Rummagene). Names were converted to human gene symbols, whatever the organism studied; row order is not kept.

Column: v1.xml-Table_1-Gene
Genes (5): SLC39A13 PTPRG TGM5 CDKN3 BTK
